Source: Rummagene, which extracts columns of genes from supplementary tables. Genes are given as human symbols even where the study used another organism, and not in the table's order.

Genes (5): BTK, MAPK3, NUAK1, PIM3, RPS6KA3
Column: jm401605c.nxml--Unnamed_0
Caption: kinases showed that many kinases are not or only slightly affected by 8 (Table **2**)  Profile of Kinase Inhibition by 25 μM Solution of 8a25 μM Solution of 8controlERK1RSK2NUAK1PIM3BTK

Paper: PMC4001449
